Gene lists read by software from the paper's tables and supplementary files (Rummagene). Names were converted to human gene symbols, whatever the organism studied; row order is not kept.

Genes (15): ACTA2 ALDH1A2 APOL4 COL22A1 DSP FAIM2 FAM124A FGD5 MCEMP1 NFE2 PAQR5 PCGF2 RAP1GAP SHROOM4 TUBB4A
Column: 18_2024_5196_MOESM3_ESM.pdf-1-Unnamed_1

Genes (100): AHNAK APOE ARPC3 B2M BRI3 C1QC CARD16 CD14 CD37 CD74 CD81 CD86 CKLF CLEC2B CORO1A COTL1 CPVL CREM CSTB CTSB CTSC CTSD CTSH CTSZ DDX5 DNAJA1 EIF1 EIF3E EIF3F EIF3L ENG FCER1G FCGR2B FCGRT FGL2 FLNA FN1 FPR3 FTL GNAS GSTK1 H3-3A H3-3B HCST HLA-A HLA-B HLA-C HLA-DMA HLA-DMB HLA-DPA1 HLA-DPB1 HLA-DQA1 HLA-DQB1 HLA-DRA HLA-DRB1 HSD17B11 HSPA8 IFI30 IFITM2 IFITM3 ITGB2 ITM2B JUNB LAPTM4A LY86 LYZ MNDA MS4A6A MT-ATP6 MT-ND1 MT-ND2 NPM1 NUPR1 PLAUR PLEC PLSCR1 PSAP RNASE6 RNASET2 RPL10 RPL11 RPL3 RPL6 RPL7 RPS3 RPS4X RPS6 SERPINB1 SLC3A2 SRGN TIMP1 TMBIM4 TMEM176B TMEM59 TNFSF13B TUBB4B UBB UBC YBX1 ZFP36
Column: 18_2024_5196_MOESM7_ESM.xlsx-Table_S1-Supplementary_Table_S1_Transcriptional_datasets_used_in_the_present_study

Genes (100): ACOT7 ACP2 ACP5 ALDH1A1 ALDH2 ALOX5AP ANXA2 APOC1 APOE ASAH1 B2M C1QA C1QB C1QC C2 CAPG CD163 CD59 CD63 CD68 CD81 CD84 CFD COMT COXFA4 CSTB CTSB CTSD CTSK CTSS DEFB1 DHRS7 DNASE2 ECM1 EEF1D EMP3 FABP3 FBP1 FCGR3A FN1 FOLR2 FTL FUCA1 GCHFR GLUL GPNMB H3-3A HEXA HNRNPA1 HPGDS HSPB1 IFI27 KCNMA1 LAMP2 LGALS1 LGALS3 LGMN LILRB5 LIPA MARCO MGST3 MS4A4A MSR1 NCF1 NPC2 NUPR1 PLBD1 PLD3 PLTP PMP22 PRDX1 PSAP RACK1 RBP4 RNASE1 RND3 RPL10A RPL29 RPL30 RPL37 RPLP2 RPS15 RPS16 RPS27L RPS7 S100A10 S100A11 S100A4 S100A6 SERPINF1 SLC25A6 SRP14 TCN2 TIMD4 TMSB4X TREM2 TSPAN15 UBB VAMP8 VSIG4
Column: 18_2024_5196_MOESM7_ESM.xlsx-Table_S1-Unnamed_3

Genes (96): ACTB ADAP2 ALDOA ANXA2 ATF3 BTG2 C1QA C1QC CCL3 CCL4 CCNL1 CD14 CD74 CD83 COTL1 CSTB DNAJA1 DNAJB1 DUSP1 EGR1 EIF4A2 EMP3 ENO1 FABP5 FBP1 FCGR2B FLNA FOLR2 FOS FOSB FTH1 FUS GADD45B GAPDH GPR34 GSTO1 H3-3B HLA-DMA HLA-DPA1 HLA-DRA HLA-DRB1 HSP90AA1 HSP90AB1 HSPA1A HSPA1B HSPA8 HSPB1 HSPH1 ID2 IER2 IER5 IFRD1 ITM2B JUN JUNB KLF2 KLF4 KLF6 LDHA LGALS1 LGALS3 MAF MS4A4A MS4A6A MS4A7 MYL6 NEU1 NR4A1 NR4A2 PFN1 PKM PLAUR PLTP RGS1 S100A10 S100A11 S100A4 S100A6 S100A8 S100A9 SELENOP SERF2 SGK1 SH3BGRL3 SLC40A1 SLCO2B1 TIMP1 TMEM176A TMEM176B TRA2B TSC22D3 TXNIP UBB ZFP36 ZFP36L1 ZFP36L2
Column: 18_2024_5196_MOESM7_ESM.xlsx-Table_S1-Unnamed_4

Genes (100): A2M ALDOA BLVRB C1QA C1QB C1QC C1orf162 CALM2 CAPG CCL2 CD14 CD9 CFD CLEC7A COLEC12 COTL1 CSF1R CST3 CSTA CTSC CTSZ CXCR4 CYTIP DAB2 EMB EMP1 ENO1 F13A1 FABP5 FBP1 FCGRT FN1 FOLR2 FOSB FRMD4B FTH1 GAPDH GAS6 GPR34 GYPC HLA-A HLA-B HLA-C HLA-DPB1 HLA-DQA1 HLA-DQB1 HLA-DRA HLA-DRB1 HMOX1 IFI30 ITM2B JUND LDHA LGALS1 LGMN LILRB5 LIMS1 LSP1 LST1 LTA4H LYVE1 LYZ MAF MAMDC2 MPEG1 MRC1 MS4A4A MT-ATP6 MT-CO3 MT-CYB MT-ND1 MT-ND2 MT-ND3 OLR1 PEPD PKM PLTP PMP22 RBPJ RNASE1 RPL10A RPL8 S100A8 S100A9 SELENOP SERPINA1 SH3BGRL3 SLC40A1 SLCO2B1 STAB1 TGFBI THBD TMEM176B TPI1 TPT1 TREM1 TSPAN4 TYMP UPP1 VIM
Column: 18_2024_5196_MOESM7_ESM.xlsx-Table_S1-Unnamed_5

Genes (100): CD48 CD74 CKLF CLEC10A CPVL CREM CTSH CXCR4 DDX5 EEF1A1 EEF1B2 EEF2 EIF1 EIF3F EIF3L FCER1A FCGR2B FGL2 GPAT3 GPR183 H3-3B HCST HERPUD1 HLA-DMA HLA-DMB HLA-DPA1 HLA-DPB1 HLA-DQA1 HLA-DQB1 HLA-DRA HLA-DRB1 HNRNPA1 INSIG1 JAML LSP1 NR4A3 PABPC1 PHACTR1 PLAUR PLSCR1 PPA1 PTPRE RACK1 REL RGS2 RILPL2 RNASE6 RPL10 RPL10A RPL11 RPL13 RPL13A RPL14 RPL15 RPL18 RPL18A RPL21 RPL23A RPL26 RPL28 RPL29 RPL3 RPL30 RPL31 RPL32 RPL34 RPL35A RPL4 RPL41 RPL5 RPL6 RPL7 RPL7A RPL9 RPLP0 RPS13 RPS14 RPS15A RPS16 RPS17 RPS18 RPS19 RPS2 RPS23 RPS27 RPS27A RPS3 RPS3A RPS4X RPS5 RPS6 RPS7 RPS8 RPS9 RPSA SLC25A6 SPINT2 SRGN VSIR ZNF331
Column: 18_2024_5196_MOESM7_ESM.xlsx-Table_S1-Unnamed_6

Genes (100): A2M APOBEC3A BCL2A1 C2 CARD16 CD163 CD300E CD48 CD52 CD59 CD63 CD74 CD81 CFP CORO1A CSF3R CST3 CSTA CTSB CTSZ EIF1 EMP1 FCAR FCGR3A FCN1 FN1 FPR1 FPR3 GAPDH GCA GMFG H3-3A H3-3B HLA-DPA1 HLA-DPB1 HLA-DQA1 HLA-DQB1 HLA-DRA HLA-DRB1 HSPB1 KLF6 LILRB5 LIMD2 LMNA LSP1 LST1 LYZ MNDA MS4A4A MSR1 MT-ND2 MXD1 NAMPT NPC2 PLD3 PMP22 PPIF PRELID1 RILPL2 RPL11 RPL13 RPL13A RPL18A RPL21 RPL26 RPL28 RPL29 RPL32 RPL34 RPL35A RPL39 RPL41 RPL7 RPL8 RPS13 RPS14 RPS15 RPS24 RPS9 S100A12 S100A8 S100A9 SAMSN1 SERP1 SERPINA1 SERPINB1 SERPINF1 SGK1 SLC11A1 SLC2A3 SRGN STXBP2 TIMP1 TKT TNFRSF1B TREM2 TUBA1B UBA52 VCAN WARS1
Column: 18_2024_5196_MOESM7_ESM.xlsx-Table_S1-Unnamed_7

Genes (100): A2M ACTB ACTG1 ACTR3 AIF1 ALDH1A1 ALDOA ANKRD28 ANPEP ANXA1 ANXA2 ANXA5 ARPC2 AVPI1 C1QA C1QB C1QC CACYBP CAPN2 CD36 CD44 CD52 CD59 CD9 CFD CFL1 CLIC1 COXFA4L3 CST3 CSTB DAB2 EMP3 ENO1 FABP5 FBP1 FCGRT FGR FKBP1A FN1 FOLR2 GAPDH GLIPR2 GSN GSTO1 HCST HLA-B HLA-C HMGA1 IFI27 ITM2B LCP1 LDHA LGALS1 LGALS3 LSP1 LY6E MACROH2A1 MIF MS4A4A MS4A6A MT-CO3 MT-ND1 MT-ND2 MT-ND3 MT2A MYL6 NUPR1 PEA15 PFN1 PGAM1 PGK1 PHLDA1 PKM PLIN2 PLP2 PLTP PMP22 PSME2 RALA RAN RHOC RNASE1 RNH1 S100A10 S100A11 SELENOP SERPINF1 SH3BGRL3 SPP1 STAB1 TAGLN2 TIMP1 TPI1 TPM4 TPT1 TUBA1B TUBB VDAC1 VIM YWHAQ
Column: 18_2024_5196_MOESM7_ESM.xlsx-Table_S1-Unnamed_8

Genes (100): ADAR APOL6 ATF5 B2M BAZ1A BST2 CALHM6 CASP1 CASP4 CD47 CFD CLEC10A COXFA4L3 CTSH CXCL10 DAB2 DYNLT1 EIF2AK2 EPSTI1 FTL FYB1 GBP1 GBP2 GBP4 GK GPNMB HLA-A HLA-B HLA-C HLA-DPA1 HLA-DPB1 HLA-DQA1 HLA-DRB1 HLA-E HNRNPA1 IFI16 IFI35 IFI44L IFI6 IFIT1 IFIT2 IFIT3 IFITM3 IL1RN IL4I1 IRF1 IRF7 ISG15 LAP3 LGALS9 LGMN LY6E MARCO MT-ATP6 MT2A MTHFD2 MX1 MX2 NMI NUB1 NUPR1 OAS1 PARP14 PLAAT4 PLEK PLSCR1 PMP22 PPA1 PRELID1 PSMA2 PSMA4 PSMB10 PSMB8 PSMB9 PSME1 PSME2 RIPK2 RNASE1 RNF213 RSAD2 S100A4 S100A6 SAMD9L SAT1 SERPINA1 SOD2 SRGN SSB STAT1 STX11 TAP1 TNFAIP8 TNFSF10 TNFSF13B TYMP UBE2D1 UBE2L6 VAMP5 WARS1 XAF1
Column: 18_2024_5196_MOESM7_ESM.xlsx-Table_S1-Unnamed_9

Genes (61): ABL2 BCL2A1 CCL2 CCL3 CCL3L3 CCL4 CCL4L2 CD44 CD83 CFLAR CORO1A COXFA4L3 CPVL CREM CXCL2 CXCL3 CXCL8 CXCR4 DUSP1 EIF4E FN1 GADD45B HLA-DPA1 ICAM1 ID2 IER3 IFI30 IL1B KDM6B KYNU LYZ MAP2K3 MARCKS MNDA MT1X MT2A NFE2L2 NFKB1 NFKBIA NFKBIZ NINJ1 OLR1 OTUD1 PDE4DIP PHLDA1 PLAUR PLEK PLIN2 PNRC1 PPP1R15A REL RGS2 SNX10 SOCS3 SOD2 SQSTM1 TNF TNFAIP2 TNFAIP3 WTAP ZFP36
Column: 18_2024_5196_MOESM7_ESM.xlsx-Table_S1-Unnamed_10

Genes (202): ABLIM2 ABLIM3 ADA ADAMDEC1 ADGRE1 ADGRL3 ADORA3 AIG1 AKAP6 ALK ANTXR1 APBB3 ARL4C ARL5C ARMC9 ASIC1 ATOH8 BAALC BLNK BNC2 C2 CACNA2D3 CCDC136 CCDC152 CCL2 CCL8 CCSER1 CD163 CD163L1 CD209 CD28 CD320 CD38 CD93 CFD CHIC1 CIROZ CMBL CMKLR1 CNRIP1 COBLL1 COL23A1 COLGALT2 CRYBB1 CTTNBP2 CXCL10 CXCL12 CXCL9 CYP2U1 DEPTOR DMD DRC10 DUSP4 EBI3 EDA EDNRB EPHB3 ETS2 EYA2 F13A1 F2RL3 FAM174B FAM177B FCGBP FOLR2 FUCA1 FZD9 GAL3ST4 GALNT14 GAPT GATM GFRA2 GIMAP5 GIMAP7 GNG2 GPBAR1 GPR183 GRIP1 GSDMA GTF2IRD2B HECTD2 HGF HMCN1 HPSE HRH1 HS3ST1 HS3ST2 HTR2B HTR7 IFI44L IGF1 IGFBP4 IL10 IL12RB1 INKA1 INPP4B IRAG1 ITGA9 ITSN1 JADE3 KCNJ5 KCNMB4 KITLG KLHL13 LACC1 LCA5 LGI2 LGMN LILRB5 LPAR5 LRRC4 LTC4S LYVE1 MAFB MAPK12 MARCKS MCC MERTK METTL27 MPEG1 MPPED2 MRO MS4A4E MS4A6A MTSS1 MYO7A NBL1 NEK10 NFATC2 NINJ1 NR3C2 OLFML2B OLFML3 OTOA P2RY6 PCDH12 PCDHGB7 PDE7B PDGFB PGGHG PID1 PLXDC1 PMP22 PRLR PRR5L PRSS36 PTGIR PTPN21 PTPRN2 PYHIN1 QPRT RAB3IL1 RGL1 RNASE1 RND3 RNF150 S1PR1 SCN1B SECTM1 SELENOP SELL SEMA6B SERPINB2 SERPINF1 SFRP4 SGPP2 SIDT1 SIGLEC1 SLC18B1 SLC22A23 SLC40A1 SLC46A1 SLC9A9 SPTLC3 SRGAP3 STAB1 STARD13 SV2B SYT1 SYT6 TBX1 TFAP2C THBD TIMD4 TLR3 TLR5 TLR7 TMEM119 TMEM220 TMEM26 TMEM37 TMEM86A TNFRSF11A TNFRSF8 TNFSF18 TTN TTYH2 VNN1 WDR17 WLS ZNF33B ZNF704
Column: 18_2024_5196_MOESM7_ESM.xlsx-Table_S1-Unnamed_11

Genes (407): ABCA6 ABTB2 ACE ACOT1 ACOT4 ACTA2 ADAM12 ADAM19 ADAMTSL4 ADGRE3 ADORA1 ADRA2B AFAP1L1 AFDN AIM2 AK4 AKAP5 AKR1C3 ALDH18A1 ALDH1A2 ALOX5 ALOX5AP ALPK3 AMZ1 ANGPT4 ANGPTL6 ANKRD22 ANKRD29 ANKS6 APLN APOC1 APOE APOL4 AQP3 AQP9 AR ARAP3 ARFGEF3 ARHGEF17 ARHGEF28 ARL4A ARMH1 ASAP2 ASB2 ATG9B ATL1 ATP1B2 ATP2B2 ATP9A BCAR1 BCL2A1 BEAN1 BHLHE41 BPI C11orf21 C1RL C1orf226 C7orf57 CA12 CA2 CALHM1 CAMP CAMSAP3 CAPN11 CARMIL1 CARMIL3 CCDC85C CCL17 CCL22 CCNA1 CCND2 CCND3 CCR2 CD101 CD1A CD1B CD1C CD1E CD274 CD52 CD69 CDH23 CDKN2A CDS1 CECR2 CEP70 CES1 CH25H CHDH CHI3L1 CHIT1 CISH CLDN1 CLEC12B CLEC1A CLEC4D CLEC4F CLEC6A CLSTN3 CLU CNIH3 COBL COL22A1 COL27A1 COL6A2 COL8A2 COXFA4L3 CPE CRABP2 CSF1 CTNNAL1 CTSW CTTN CXADR CXCL5 CYP27B1 CYTIP DBN1 DCDC2 DCLK2 DCSTAMP DENND2B DIXDC1 DKK2 DLC1 DNAJC5B DNAJC6 DOCK3 DSP DTX4 DUSP2 DUSP5 EGLN3 EGR2 EML4 ENO2 ENTHD1 ENTREP1 EPB41L4A EPS8L2 EREG ETNK2 FA2H FAIM FAIM2 FAM124A FAM135B FANCE FBP1 FBXO15 FCRLB FGD5 FGFRL1 FHAD1 FHL1 FLRT2 FLT1 FLVCR2 FN1 FYN GALNT12 GCHFR GIPC3 GJB2 GJB6 GLB1L2 GLDN GPAT2 GPAT3 GPC4 GPD1 GPR153 GPT GPX3 GRHL1 HACD1 HCAR2 HCAR3 HES2 HILPDA HOMER1 HPGD HSD11B1 HSPB7 HSPG2 ICAM3 ICAM5 IFNLR1 IGFBP2 IL17RB IL1RN IL21R IL2RG IL7R INHBA ISYNA1 ITGA3 ITGB3 KANK3 KAZALD1 KAZN KCNH3 KCNJ1 KCNJ15 KLF4 KLF8 KLK1 KREMEN1 KRT4 KRT79 LAMP3 LANCL3 LAYN LGALS2 LGALSL LIMS2 LIPN LPL LY6E MACC1 MAMLD1 MAP1A MARCHF3 MATK MCEMP1 MGAT3 MID2 MMP12 MMP7 MMP8 MOB3B MOGAT1 MPZL2 MREG MRGPRF MSC MT1E MT1G MT1H MT2A MTCL1 MTHFS MTMR11 MYADM MYL9 MYO6 MYO7B MYOZ1 MYRF NANOS1 NCAPH NDRG2 NFE2 NIBAN1 NIPAL1 NLRP2 NOS1AP NOTCH3 NPR1 NRCAM NRGN NRN1 NTSR1 NUP210 OCSTAMP OLFM2 OLR1 OR8G5 OSBP2 OVCH1 OVOL1 PADI2 PALLD PAQR5 PARM1 PCARE PCGF2 PCOLCE2 PDLIM4 PDLIM7 PFKP PHLDA3 PIM1 PITPNM2 PITX1 PKD1L1 PKIA PLD4 PLEK2 PLIN4 PNCK PNPLA3 PODXL PPARD PPBP PPFIA4 PPP1R13B PPP2R2B PROC PRSS21 PSAT1 PTGDS QPCT RAB11FIP4 RAB17 RAB36 RAI14 RAP1GAP RAPGEF3 RASGEF1A RASGRP1 REEP1 RET RETREG1 RHBDL3 RSPO3 RTKN RTN4RL2 S100A16 S100A8 S1PR4 SACK1G SARDH SDC1 SEC14L2 SEL1L3 SEMA3G SERPINA1 SERPINE1 SH2D4A SHROOM4 SLAMF1 SLAMF9 SLC1A2 SLC1A7 SLC27A3 SLC28A3 SLC2A1 SLC2A3 SLC30A3 SLC38A1 SLC44A2 SLC45A3 SLCO4C1 SLIT3 SMCO4 SNAI3 SOBP SOCS2 SOCS3 SORBS1 SORT1 SPINT1 SPN SPOCD1 SPON2 SPSB1 SPTBN2 ST14 STAC STAP1 STEAP4 SVIL SYNC SYNJ2 SYTL1 TACSTD2 TBXA2R TCEA3 TCF7L2 TDRD9 TEAD3 TGM2 TIE1 TLE1 TM4SF1 TMEM130 TMEM151A TMEM217 TMEM45B TMEM52B TMTC1 TNC TNFSF14 TNS2 TPD52 TPD52L1 TRABD2A TRAF3IP2 TREM1 TREML2 TRIB2 TRIM54 TSKU TTC39B TUBB4A UCHL1 UPP1 USP2 VCAN VIT WWTR1 XPNPEP2 ZBTB7C ZBTB8A ZNF366 ZNF711
Column: 18_2024_5196_MOESM7_ESM.xlsx-Table_S1-Unnamed_12

Genes (191): A2M AARS1 ABCC5 ACOT13 ADAMDEC1 ADORA3 AGPAT5 ALDH1A1 ANOS1 APOC1 APOE ARHGAP18 ARMC9 ATG4C ATP6V0D2 B4GAT1 BBS4 BEX3 BIRC5 BLNK C14orf119 C1QA C1QB C1QC C2 CCDC152 CCDC34 CCL2 CCNA2 CCND1 CCNE2 CD163 CD163L1 CD200R1 CD209 CD276 CD28 CD59 CDKN3 CENPF CEP55 CHI3L1 CMKLR1 CNRIP1 COBLL1 COL23A1 COLEC12 CRYZ CSF1R CTSB CTTNBP2 DAB2 DEPTOR DHCR24 DYNLL1 ECM1 EGFL7 EPDR1 F13A1 F2RL3 FAABTP FABP4 FADS2 FAM111B FAM50B FCGBP FCGR2B FKBP9 FN3K FOLR2 FOXRED2 FPR3 FRMD4A FUCA1 GALM GAS6 GATM GIMAP7 GIMAP8 GOT1 GPNMB GPR34 GPR82 GSDMA H2AC11 H2AC12 H2AC13 H2AC14 H2BC14 H3C2 H3C3 H3C8 H4C13 HECTD2 HJURP HPGDS HS3ST2 HSD17B14 HTR2B IDH1 IGF1 IGFBP4 ITGB5 JAKMIP2 JPT2 KCNJ5 KIFC1 LACC1 LGI2 LGMN LILRB5 LIMA1 LMBRD2 LPAR5 LPL MACIR MAF MDH1 ME1 MKI67 MMP9 MRC1 MS4A4A MSR1 NQO1 NRP1 NRP2 NUPR1 OLFML2B OLFML3 P2RY6 PAQR8 PCNA PCYOX1 PDCD1LG2 PDGFB PGM2L1 PIR PLA2G7 PLTP POGLUT3 PRDX1 PRXL2A PTGFRN QPRT RAB3IL1 RAB42 RAB7B RGL1 RNASE1 RNASEL SCAMP5 SCD SELENOP SH3PXD2A SHMT1 SIGLEC1 SLAMF8 SLC37A2 SLC37A4 SLC40A1 SLC46A1 SLC46A3 SLC7A8 SLCO2B1 SNX24 SPP1 SPRED1 STARD13 STMN1 TDRKH TIMP3 TIPE2 TMEM236 TMEM37 TNFRSF11A TNFSF15 TOP2A TREM2 TSPAN15 TXNRD3 VSIG4 ZKSCAN4 ZNF225 ZNF260 ZNF28 ZNF585B ZNF616 ZNF704 ZNF813 ZWINT
Column: 18_2024_5196_MOESM7_ESM.xlsx-Table_S1-Unnamed_13

Genes (131): ABTB2 ABTB3 ADAM19 ADM AMZ1 ANKDD1A APOBEC3A AQP9 AREG ARL4A ARMH1 ASTL ATF3 BCL2A1 C17orf107 CACNA1A CAMK1G CCL7 CCND2 CD1D CD69 CDKN1C CDKN2D CITED4 CKB CLCF1 CLEC4D CLSTN3 COL7A1 COXFA4L3 CSRNP1 CXCL8 CXCR4 CYTIP DDIT4 DGAT2 DNAH17 DUSP1 DUSP2 DUSP5 ECE1 EDN1 ELF3 EREG ERMN F5 FFAR2 FOS FOSB FOSL1 FOSL2 G0S2 GABARAPL1 HAL HBEGF HCAR2 HCAR3 HES4 HSH2D HYDIN ICAM3 IER5 IFI30 IFITM10 IL1A IL1B IL31RA KCNH3 KCNJ15 KLF4 LGALS2 LIF LIPN LRRC32 MARCKSL1 MLXIPL MN1 MTMR11 NAMPT NFE2 NFIL3 NFKBIZ NIPAL4 NOCT NR4A1 NR4A2 NTRK3 NTSR1 NXT1 OASL OLIG2 OLR1 OSM PADI4 PANX2 PDE4B PHLDA1 PLK3 PNPLA1 PPP1R16B PRR7 PTGS2 RGS1 RGS2 S100A8 S1PR3 SLC22A4 SLC2A1 SLC2A14 SLC2A3 SLC7A5 SNAI1 SOCS3 SPDYA SPRY1 STX1A SYNPO2 SYTL1 TAMALIN TEX14 THBS1 TKTL1 TMEM52B TMEM88 TREM1 TREML2 TSPYL2 UPP1 VCAN VEGFA VSTM1
Column: 18_2024_5196_MOESM7_ESM.xlsx-Table_S1-Unnamed_14

Genes (757): A2M ABCC5 ABCD4 ABHD12 ABHD3 ABL1 ABLIM3 ABTB1 ACE ACP2 ACSL1 ACSL4 ACTG1 ADA ADAM9 ADAP2 ADCY1 ADGRE1 ADI1 ADIPOR1 ADORA3 ADPGK ADRB2 AHR AIF1 AIFM1 AKAP10 AKAP11 AKR1A1 ALDH16A1 ALDH1A1 ALDH9A1 ALK AMPD3 ANKH ANKRD12 ANKRD52 ANKS1A ANO6 ANTXR1 ANXA1 ANXA4 AP1B1 AP2A2 AP2M1 APH1A APMAP APPL2 AQP9 ARHGAP17 ARHGAP18 ARHGAP25 ARHGAP26 ARHGAP27 ARHGAP35 ARHGAP6 ARHGDIB ARHGEF12 ARID4A ARL6IP1 ARMC9 ARNT ARRB2 ATG4C ATG7 ATOX1 ATP11A ATP13A2 ATP2B1 ATP6V0D2 ATP6V1C1 ATP8A1 ATP8B4 ATRN B3GNT2 B3GNT7 BASP1 BBS5 BHLHE41 BLNK BLOC1S2 BLVRA BLVRB BST2 BTN2A2 BTN3A3 C12orf76 C1QA C1QB C1QC C1orf21 C2 C3AR1 C5AR1 C5AR2 C6orf62 CACNA2D3 CADM1 CALHM6 CALM3 CALR CAPN1 CAPZA2 CAPZB CARD6 CAVIN1 CBLB CBX1 CCDC152 CCDC170 CCDC200 CCL13 CCL18 CCL2 CCL4 CCL5 CCL7 CCL8 CCP110 CD163 CD163L1 CD200R1 CD209 CD28 CD300A CD36 CD38 CD47 CD59 CD84 CDKN1B CDKN1C CEBPD CELSR1 CEMIP2 CHST13 CIITA CLEC10A CLIC2 CLTA CLTC CMKLR1 CNDP2 CNOT1 CNP CNRIP1 COBLL1 CORO1B CREBL2 CREBRF CREG1 CREM CRHBP CRIM1 CRLF3 CRYBB1 CSF1R CTNNA1 CTSC CTSL CTSZ CXCL1 CXCL10 CXCL11 CXCL12 CXCL2 CXCL3 CXCL8 CXCL9 CYB561 CYB5B CYBB CYFIP1 CYP1B1 CYRIA CYTH2 CYTH4 DAB2 DAPK1 DCAF7 DCPH1 DDAH2 DEF6 DENND11 DEPTOR DGKA DHCR7 DHRS3 DHRS9 DHRSX DHX58 DIP2A DISP1 DMD DMXL1 DMXL2 DNAJB11 DNAJC5 DNASE2 DOCK10 DOCK4 DOK2 DRAM2 DUSP16 DYRK2 DYSF EBI3 EDEM3 EEPD1 EHD4 EIF2AK2 EIF4G3 ELL2 ELMO1 ENC1 ENG ENPP4 ENTR1 EPAS1 EPB41L3 EPDR1 EPHB2 EPS15 ETNK1 ETS2 ETV5 EXT1 F13A1 FABP4 FABP5 FAM13A FAM168A FAM20A FAM3C FAM91A1 FAS FBLIM1 FBLN5 FBN2 FBXL19 FCGR3A FCGRT FGD2 FLI1 FNBP1 FPR3 FRMD4A FRMD4B FUCA1 FZD1 FZD5 GAL GAL3ST4 GALC GALM GAPT GAS6 GAS7 GATD3 GATM GCNT1 GDE1 GDPD1 GFRA2 GGA2 GIMAP1 GIMAP4 GIMAP6 GIMAP7 GIMAP8 GJB2 GLMP GLUL GNPDA1 GOLIM4 GOLT1B GPBAR1 GPR107 GPR155 GPR160 GPR183 GPR34 GPR35 GPR84 GRAMD4 GSDMA GSDMD GTF2F1 GYPC GZF1 H1-0 H1-10 H2AC6 H2AJ H2BC21 HAVCR2 HCLS1 HECTD2 HELZ HESX1 HGSNAT HINT3 HK1 HLA-DOA HLA-DQA1 HLA-E HMOX1 HNMT HOMER3 HPS5 HRH1 HS3ST1 HSD17B14 HSP90B1 HSPB1 HTR2B HTR7 IDH1 IDH2 IER5 IFIH1 IFIT1 IFNGR2 IFT122 IGF1 IGFBP4 IKBKB IL10 IL10RA IL13RA1 IL18 IL18BP IL21R IL2RA IL7R INPPL1 INSIG1 INTS6L IQCE IQGAP2 IRF2BPL IRF8 ISCU ITGA9 ITGAV ITGB5 ITM2B ITPR2 ITSN1 IVNS1ABP KCNMB4 KCTD5 KDM7A KIAA0319L KIF16B KIF20B KIF5B KIFAP3 KITLG KLF3 KLF7 KLHL13 LACC1 LAG3 LAIR1 LAP3 LAPTM4A LCP1 LDLR LDLRAD4 LGI2 LGMN LILRB5 LMNB1 LMO2 LMTK1 LPAR5 LPAR6 LPCAT1 LPIN2 LRRC4 LTBP2 LXN LYPLA2 MACF1 MAEA MAF MAFB MAN1C1 MAP7 MARCKS MBD4 MBNL1 MBNL2 MCOLN1 MEF2C MERTK MFSD1 MFSD12 MGAT4A MGAT5 MGLL MILR1 MKNK1 MMD MMP19 MMP25 MPEG1 MPP1 MRC1 MRC2 MRO MS4A4A MS4A6A MS4A7 MSC MSR1 MTCH1 MTSS1 MXD1 MYO18A MYO1E MYO5A MYO7A NBL1 NCF4 NCKAP1L NCOA4 NDFIP1 NEU3 NEURL3 NF1 NFATC2 NFE2L1 NFE2L3 NHLRC3 NINJ1 NISCH NLN NLRP3 NMI NMRK1 NPC2 NPL NUMA1 OAS1 OASL OAZ2 OGDH OLFML2B OS9 OSTF1 OTUD1 OTUD4 P2RX4 P2RY6 PALS1 PARP9 PAX8 PBRM1 PDCD1LG2 PDGFC PDIA4 PEAK1 PEDS1 PELI1 PFKFB3 PHF1 PHTF2 PI4KB PIGC PIK3R5 PIK3R6 PIKFYVE PITHD1 PKD2L1 PLAU PLEK PLEKHA7 PLEKHM2 PLSCR1 PNKD POLR2A POR PPM1K PPM1L PPM1M PPP1R21 PPP2CB PPP6R3 PRDM1 PRDM4 PRKCA PRLR PRNP PRR5L PRUNE2 PSMC4 PTCH2 PTGER2 PTGFRN PTGIR PTMS PTPN11 PTPRA PTPRJ PYGL QKI QPCT RAB32 RAB35 RAB3IL1 RAB42 RAB5C RAB7B RAB9A RAD51AP1 RAP2A RB1 RBM47 RBMS1 RBP1 RCN3 REEP4 REPS2 RERE RESF1 RFFL RGL1 RHOB RHOBTB1 RHOQ RHOU RHPN1 RIC1 RNASE1 RNASE6 RNASET2 RNF114 RNF13 RNF135 RNF145 RNF19B RPS6KA2 RRM2 RTCB RTL5 RUBCN RUFY4 RUNX3 S1PR1 SAMD4A SAMD8 SAMD9 SAMSN1 SASH1 SAT1 SBDS SCAMP5 SCARB2 SCCPDH SDC3 SDF2 SEC23B SECISBP2L SELENOP SELL SEMA4A SERINC1 SERPINB2 SESN1 SETX SFMBT2 SFXN1 SGMS1 SGPL1 SGPP2 SGTB SH2B3 SH3GL1 SH3KBP1 SH3PXD2A SH3RF1 SHMT1 SIGLEC1 SIGLEC14 SIN3B SIPA1L1 SIPA1L2 SLC11A2 SLC16A7 SLC18B1 SLC22A23 SLC25A24 SLC2A8 SLC31A1 SLC35F6 SLC36A1 SLC37A4 SLC38A6 SLC38A7 SLC40A1 SLC45A4 SLC46A1 SLC49A4 SLC4A7 SLC7A8 SLC9A9 SLCO2B1 SMAP2 SMG6 SMIM3 SMOX SMURF2 SNN SNX1 SNX11 SNX18 SNX2 SNX24 SNX6 SNX8 SNX9 SORBS3 SPATS2L SPP1 SPRED1 SPTLC3 SQLE SRGAP2 SRGAP2B SRGAP3 SRSF7 SSB SSBP2 ST8SIA4 STAB1 STARD10 STARD3 STAT2 STAT4 STAU1 STRN4 STX12 STX7 SUSD1 SYNE1 SYNGR2 SYNJ1 SYPL1 TADA3 TAGAP TBC1D13 TBC1D4 TBC1D9B TCEAL3 TCF12 TCF4 TCN2 TDRKH TENT2 TESK2 TFE3 TGFBI TGM2 THBS1 TIFAB TIMP3 TLE4 TLR4 TM2D2 TMEM106A TMEM119 TMEM123 TMEM140 TMEM150B TMEM266 TMEM268 TMEM37 TMEM65 TMEM86A TMEM97 TMIGD3 TMT1A TNFAIP8 TNFRSF11A TNFSF8 TNIK TNRC18 TNS3 TOMM20 TOP1 TOR1B TP53INP2 TPD52 TPD52L2 TPK1 TPRA1 TPRG1L TRAF1 TRAPPC14 TRIB1 TRIM14 TRIM22 TRIM47 TRIM58 TRIP6 TRPM2 TSC22D3 TSLIG3A TSPYL4 TTYH3 TUBA1A TXLNB UBAC1 UBE3A UCP2 ULK1 ULK2 UNC93B1 UTRN VAMP4 VAMP5 VAV3 VIPAS39 VNN2 WAS WASHC4 WBP1L WDFY1 WDFY2 WDFY3 WDR11 WIPF1 WNT5A WWP1 XPO7 ZBED1 ZC3H12D ZDHHC2 ZFP36L1 ZFYVE26 ZFYVE28 ZHX2 ZKSCAN4 ZMYM2 ZNF331 ZNF358 ZNF395 ZNF496 ZNF516 ZNF687 ZNF704 ZNF746 ZSCAN26 ZSWIM6 ZZEF1
Column: 18_2024_5196_MOESM7_ESM.xlsx-Table_S1-Unnamed_15

Genes (659): A2M ABAT ABCA7 ABCC5 ABL2 ABLIM3 ABRACL ABTB1 ACACB ACBD5 ACCS ACOT7 ACP3 ACP5 ACTG1 ADAMTS10 ADAMTS14 ADAP2 ADCY1 ADGRD1 ADISSP ADK ADORA2B ADORA3 AGO2 AIF1 AIG1 AKNA ALAD ALDH1A1 ALDH5A1 ALDH6A1 ALK ALOX5 ANKH ANKRD52 ANKS1A AP1B1 AP2A2 AP3S2 APLP2 APMAP APOBR APPL2 ARHGAP19 ARHGAP6 ARHGAP9 ARL3 ARL5A ARMC9 ARRB2 ASRGL1 ATG16L2 ATP1B4 ATP2A3 ATP2B1 ATP2B4 ATP6AP2 ATP6V0A1 ATP8A1 ATP8B4 ATPAF1 ATRN AZU1 B3GNT5 BACE1 BAIAP2 BCAR3 BCL2L11 BEX3 BIN1 BLVRB BNC2 BRI3BP BST1 BTBD2 C12orf76 C19orf38 C1orf162 C5AR2 CAB39 CABLES1 CACNA2D3 CALM2 CALM3 CAMK1D CAMK2G CAPN5 CARD11 CAT CAVIN1 CBX1 CBX7 CCDC149 CCDC152 CCDC88B CCDC9B CCNG2 CCNY CCS CD101 CD109 CD163L1 CD22 CD244 CD28 CD300A CD300E CD302 CD37 CD59 CD9 CD93 CDA CDK6 CDKN1B CDR2L CEACAM21 CEBPD CEMIP2 CEP120 CEP131 CEP85L CERKL CFD CHI3L1 CHID1 CHMP7 CHST13 CHST14 CIITA CIROZ CLEC10A CLEC11A CLIP4 CLSTN1 CMBL CNN2 CNOT8 CNPY3 CNRIP1 COBLL1 COL23A1 COL6A1 COL6A2 COPS8 CORO1A CPD CPVL CR1 CREBL2 CREM CROCC CRTAP CRYBB1 CRYL1 CSF1R CSF3R CST3 CTNNBIP1 CTSA CTSD CTSF CTTN CTTNBP2 CXCL13 CXCR4 CYB5B CYBRD1 CYFIP1 CYFIP2 DCAF12 DCPH1 DEF6 DENND11 DENND6B DGCR6L DGKA DGKD DHCR7 DHRS9 DIP2A DIPK2A DISP1 DLG4 DNASE2 DNM3 DOC2A DOK2 DPEP2 DYRK4 EDEM3 EGFL7 EHD1 EHD3 EIF3E EIF4B EIF4EBP2 EMB EMILIN1 EMILIN2 ENC1 ENOSF1 ENTR1 EPAS1 EPHB6 EPHX1 ERCC2 ERMP1 ESYT1 EVI2A F13A1 F2RL3 FAH FAM13A FAXDC2 FBXL12 FBXO21 FCGBP FCGR2B FCGRT FES FFAR4 FLI1 FN1 FNDC3A FOLR2 FOXRED2 FRY FSD1L FUCA1 FXYD5 GAA GAL3ST4 GALC GAPT GARRE1 GAS6 GATM GCNT1 GCSAM GDE1 GDPD1 GFRA2 GGA2 GGTA1 GHDC GLIPR1 GLMP GLUD1 GNG2 GNG7 GNPDA1 GOLGA2 GOLPH3L GOLT1B GP1BA GPATCH11 GPBAR1 GPCPD1 GPNMB GPR160 GPR183 GPR34 GPRC5B GPRIN3 GPX3 GRAMD4 GSDMA GUSB H2AZ2 HADH HCLS1 HECTD2 HERPUD1 HEXA HEXB HFE HGF HHEX HLA-DMA HLA-DMB HLA-DOA HLA-DPA1 HLA-DPB1 HLTF HMG20A HOMER3 HPSE HS3ST2 HSD17B14 HSD17B4 HSP90B1 HTR7 HTRA1 IGF1 IKBKB IL16 IL21R INIP INSIG1 IPCEF1 IQCE IQCK IRAG2 ITGA4 ITGA9 ITM2C ITPK1 ITSN1 IVNS1ABP JAML JPT1 KCNAB2 KCNK13 KCNMB4 KDELR2 KIF21B KLF7 KLHL13 LAT2 LCP1 LDLRAD4 LGI2 LGMN LGR4 LILRA2 LILRA6 LILRB5 LINGO3 LIPA LMAN1 LMAN2 LMBRD1 LMNB1 LMTK1 LPAR5 LPAR6 LPIN2 LRP1 LRPAP1 LRRC4 LSP1 LTC4S LY86 LZTFL1 MAF MALT1 MAML3 MAN1C1 MAN2A2 MAP3K12 MAP4K1 MAPK12 MAPK3 MAST3 MBNL2 MBNL3 MBP MCOLN1 MEF2C MEGF6 METTL9 MFNG MFSD12 MGAT5 MGST2 MIB2 MMD MMP7 MMP9 MRC1 MRC2 MRO MS4A4A MS4A4E MS4A6A MS4A7 MTSS1 MXD4 MYO15B MYO18A MYO5A MYO7A NAAA NAIP NAPRT NCBP2 NCF4 NFATC2 NHSL2 NINJ2 NLRP1 NOMO1 NOMO2 NOMO3 NOTCH1 NOXA1 NPC2 NSA2 NUCB2 NUCKS1 NUDT1 NUP210 OLFML3 OSBPL7 OSGEP OTOA P2RX1 P2RY8 PABPC1 PABPC4 PALD1 PAM PAQR7 PARVG PCED1B PCSK6 PCYOX1 PDK2 PDK4 PDLIM2 PDXDC1 PEAK3 PELI2 PFDN5 PFKFB2 PGAP3 PGM1 PHTF2 PIGO PIK3C2B PIK3IP1 PIK3R6 PKIB PLA2G15 PLCB2 PLCXD1 PLEK PLXDC2 PNPLA7 PON2 PPM1F PPM1L PPP1R21 PPP3CA PPP6R3 PPT1 PRAG1 PRAM1 PRKACB PRNP PROC PROS1 PRR5L PRSS36 PSAP PSIP1 PSRC1 PTGFRN PTGS1 PYGL QPCT QPRT RAB1A RAB32 RAB3D RAB3IL1 RAB7B RASAL1 RASAL3 RASGRP4 RASSF1 RCBTB2 RCN3 REEP4 REPS2 REV3L RGL2 RGS10 RGS14 RGS18 RGS2 RHOB RHOBTB1 RHOU RHPN2 RMND5A RNASE1 RNASE6 RNASET2 RNF125 RNF130 RNF166 RPLP1 RPP25 RPS12 RPS24 RPS6KA2 RRAGD RRM2B RTL10 RTN3 RUNX3 S100A4 S1PR1 SACM1L SCAMP5 SCAP SCARB1 SCRN2 SDS SEL1L3 SELENOM SELENOP SELPLG SEMA6B SERINC2 SERPINF1 SERPINF2 SESN1 SESN3 SFXN2 SGMS1 SH3KBP1 SH3PXD2A SH3RF1 SH3TC1 SHMT1 SHROOM1 SIDT1 SIGIRR SIRT2 SLC12A6 SLC12A7 SLC12A9 SLC16A5 SLC16A7 SLC18B1 SLC1A4 SLC20A1 SLC22A5 SLC2A3 SLC2A8 SLC2A9 SLC35B4 SLC37A2 SLC39A10 SLC40A1 SLC43A1 SLC45A4 SLC46A1 SLC46A3 SLC49A4 SLC4A7 SMAP2 SNED1 SNX18 SNX24 SNX29 SORL1 SPATA7 SPINT2 SPTBN1 SPTLC3 SRGAP3 SSBP2 SSH2 STAB1 STING1 STK39 STMN1 STX10 SULF2 SUMF2 SUSD1 SV2B SYPL1 SYTL3 TACC3 TAF9B TANC2 TBC1D4 TBXAS1 TDP1 TECR TESC TESK2 TGFBI TGFBR2 TGM2 THBD TIMP2 TLE3 TLR5 TLR7 TM6SF1 TMC8 TMEM154 TMEM245 TMEM255B TMEM273 TMEM37 TMEM41A TMEM71 TMEM86A TMEM9 TMIGD3 TMOD2 TNFRSF11A TNFRSF1B TNFRSF21 TNFRSF4 TPCN1 TPRG1L TPST2 TPT1 TREM2 TREML1 TRIB3 TRIM58 TRIQK TSLIG3A TSPAN15 TSPYL1 TSPYL2 TTC3 TTC7A TXLNB TXNDC16 UBE2W UBXN11 UCP2 ULK3 VEGFB VPS54 VSIG4 VWF WWP1 XBP1 XYLT1 YIPF5 YPEL3 ZBED3 ZBTB18 ZCCHC24 ZDHHC2 ZFYVE28 ZNF10 ZNF185 ZNF268 ZNF331 ZNF358 ZNF395 ZNF467 ZNF652 ZNF703 ZNF704 ZSWIM7
Column: 18_2024_5196_MOESM7_ESM.xlsx-Table_S1-Unnamed_16

Genes (138): ABCD1 ABL1 ACE ADORA3 ALDH1A1 ALDH6A1 AOAH AP1G2 AP1S1 ARHGDIA ARID1A ATM ATP6V0A1 ATRN AXIN1 AZU1 BAIAP2 BAK1 BAX BLVRB BTBD2 CAMK1 CAPN3 CARM1 CD101 CD4 CEBPD CMKLR1 CRHBP CSF1R CSNK1G2 CTSF CTSK EPHB2 EPHX1 ERG28 ERP29 F13A1 FADS2 FAM3A FARP1 FARSA FCGBP FCGRT FES FKBP8 FOLR2 FZD2 GAA GAS7 GATD3 GATM GINS1 GM2A H1-0 H1-10 IGF1 INPPL1 ITGB5 ITSN1 KCNAB2 KCNQ1 KDM5D LRRC37A3 LSR LZTR1 MAP3K14 ME1 MMP9 MPG NAIP NCF4 NDN NFKB2 NID1 NISCH NOC2L NRP2 NUCB1 OPLAH P2RY6 PAN2 PATZ1 PDE4A PFAS PFKFB3 PIK3CD PIP PLD3 PLEC PLTP POU2F2 PPBP PPIL2 RAB40B RAD51AP1 RAP2A RAP2B RARRES1 RB1 RBP1 RENBP RIN1 RNASE6 RPS6KA2 SCAP SCARB1 SELENOP SIPA1 SLC35A2 SLC67A1 SLC7A8 SLCO2B1 SORBS3 SPHK2 STAB1 STK25 STXBP2 TDRD3 TECR THBS1 TIMM17B TLR5 TMT1A TP53 TRAK1 TRAPPC12 TRAPPC6A TSPAN4 TXNRD2 UCP2 WWP1 WWP2 ZBTB48 ZFP36L2 ZNF428 ZNF467 ZYX
Column: 18_2024_5196_MOESM7_ESM.xlsx-Table_S1-Unnamed_17

Paper: PMC10963568 (part 1 of 2)
